Source: Rummagene, which extracts columns of genes from supplementary tables. Genes are given as human symbols even where the study used another organism, and not in the table's order.

Genes (53): MET, KMT2D, COBL, RBM10, KMT2A, KEAP1, SLIT2, CUL3, NF1, EGFR, CTNNB1, NOTCH1, NRAS, SETD2, ARID1A, CREBBP, AKT1, ARID2, ASCL4, SMAD4, TP53, PTEN, FGFR3, TSC1, NOTCH2, MGA, BRAF, FGFR2, CDKN2A, HRAS, ERBB2, ATM, AKT3, ERBB3, KRAS, FGFR1, EP300, NFE2L2, MAP2K1, RB1, STK11, RIT1, PIK3CA, ARID1B, TP63, AKT2, SOX2, SMARCA4, U2AF1, EPHA7, RASA1, TSC2, FOXP2
Column: oncotarget-08-79404-s001.docx-3-Gene_symbol
Caption: in tumor size and location. No significant differences were observed for any other factors (**Supplementary Table S1**)

Paper: PMC5668052
